Paper: PMC12223112
Gene lists read by software from the paper's tables and supplementary files (Rummagene). Names were converted to human gene symbols, whatever the organism studied; row order is not kept.

Column: 41598_2025_9503_MOESM2_ESM.xlsx-Canonical_NMDA_early_down-Molecules
Genes (26): ASIC2 ATP6V1F BMF BPHL BUD31 CPT1A CRABP1 DBP DCN ENTPD4 FLT3 GLRB HES5 HTR2C IGF1 KCTD1 KDM4C LDHB LGI3 MGST3 MTMR12 RAB7A SGPP2 TNFRSF21 TNS2 UBE2E2

Column: 41598_2025_9503_MOESM3_ESM.xlsx-Axo_early_up_IPA-Symbol
Genes (194): ACBD7 ACSS2 ADAMTS1 AGTPBP1 AHCTF1 ANO6 ANXA7 APCDD1 ARIH1 ATF3 ATF4 ATF5 B4GALT6 BAG3 BCL3 BLTP3B BMF BTBD3 BUD31 CAMTA1 CCN2 CCNL1 CD47 CDK8 CDKN1B CDT1 CEBPD CEBPG CEP104 CHAC1 CHSY1 CISD2 CLBA1 CMPK2 CNTF CREBRF CROT CSNK1A1 CTSC DDX21 DDX39A DDX59 DEGS1 DHX15 DIO3 DLG1 DNAJB6 DNAJC1 DPH5 DUSP5 DUSP6 EDN2 EIF2AK4 EIF2S2 EIF3A EIF4EBP1 ELOVL5 ETF1 FBXW7 FGFR1 FKBP1A FLOT2 FN1 FOXO3 FRMD8 FSCN2 GABARAPL1 GABRA1 GMPS GPAT3 GPSM2 GRSF1 GRTP1 HAPSTR1 HERPUD1 HMOX1 HOOK3 HS6ST1 HSPA9 HTRA1 IARS1 IFRD1 IL1B IL6ST IMPG2 INO80 IRF2BPL IRF9 JAG1 JUN KCTD1 KDM4C KIAA1614 KIF11 KLF6 KLF9 KREMEN1 LARS1 LGALSL LITAF MAPK14 MAPKAPK3 MAT2A MEST METTL1 MFHAS1 MICU2 MLF1 MMP3 MMRN2 MRPL47 MSN MTHFD2 NAA35 NCKIPSD NDUFAF5 NOP14 NOPCHAP1 NT5E NUFIP1 ODC1 OTUD7B PCK2 PDLIM3 PENK PITPNM1 PLEKHA8 POLD4 POLR2H POP1 POR PPRC1 PROS1 PRSS23 PTPN1 PTPN2 QSOX1 RAB10 RAB27B RBM3 RMND1 RPP38 RPP40 RRP12 S100A3 S1PR3 SCG2 SDCBP SESN2 SFPQ SLC12A2 SLC13A5 SLC14A1 SLC1A5 SLC20A2 SLC25A30 SLC26A2 SLC26A8 SLC38A2 SLC7A1 SLC7A11 SLC7A8 SLC9A8 SMAD3 SMU1 SNX7 SPIDR SRXN1 STARD8 STMN1 SUB1 TAF1D TAF5 TEX9 TLR2 TNFRSF1A TNIP2 TRIB3 TSEN2 TSR1 TTPAL TUB TUBA4A TUBB6 UPF1 UPP1 USP36 VLDLR WDR77 WHAMM ZFAND2A ZNF226 ZNF593 ZNF598

Column: 41598_2025_9503_MOESM3_ESM.xlsx-Axo_intermediate_up_IPA-Symbol
Genes (135): A2M ABCA8 ADGRV1 ADI1 ALDH3A1 AMPD3 ANXA2 ANXA3 ARPC1B ARRDC3 B2M BBS4 BCL2A1 BIN2 C11orf96 C1S CAPN7 CBFA2T3 CD47 CD63 CDH2 CLU CNGB1 CRYM CXCL10 DCN DHX58 DNAJB5 DRD4 DUSP14 DYNLL1 EGR1 EMP1 EMP3 F3 FABP5 FCGR2A FKBP1A FLNC FOSL2 GADD45A GADD45G GAL GFAP GLS2 GPNMB GPR37 GSTA3 H2AC6 HEXIM1 HLA-DQA1 HMGN1 HSPA5 HYOU1 IDE IGF2BP2 IGSF11 KHDRBS3 KLF6 KLHL18 LAP3 LGALS3 LINS1 LRRC28 LRRC42 LYZ MAP4K3 MCMBP MICALL1 MMP14 MTMR12 MTMR4 OAS1 PDC PDE8A PDIA4 PDRG1 PITPNM3 PLEKHB1 PNP PPM1N PPP1R36 PRSS56 PSMB9 PTGR1 PTN PYGL RAB29 RAC2 RASD2 RGS10 RNASEH2C RNF149 RNPEP RORB RSPH9 RTP4 SAT1 SCARB2 SDC1 SELENBP1 SERPINA5 SERPING1 SERTAD1 SH3PXD2A SIGLEC1 SLC25A23 SLC2A5 SLC5A11 SLC7A3 SNIP1 STAT1 SYT4 TAC1 TDRKH TENT5A TEP1 TGFBR2 TGM2 TM4SF1 TMED10 TTL TUBB2B UCK2 UGP2 USP18 VCAM1 VGF VWA1 WDR31 ZDHHC2 ZDHHC3 ZNF423 ZNF444 ZNF697

Column: 41598_2025_9503_MOESM3_ESM.xlsx-Axo_late_up_PA-Symbol
Genes (107): ABCG4 ABTB2 ACADM ACSL1 AGPAT3 AIF1L AQP1 ASMT ATP1B2 BBS9 BPHL BST1 BTG2 C3 CA2 CCDC137 CD2AP CDK5RAP2 CDS1 CFH CLEC11A COL22A1 COL2A1 COMTD1 CRABP1 CRELD2 CST3 CTNNA1 DBP DGCR8 DHRS3 DIO1 DNAJC5 EFEMP1 EFHD1 ENTREP1 GATC GLUL GNB5 GPLD1 GPR160 GRAMD2A GRK1 GTF2F2 GUCA1A HAUS4 HCN1 HES1 HES5 HHATL HS2ST1 IFT57 IL4R IL6R IPO4 IVD JAM2 KCNJ13 LAMB3 LGMN LYPD1 MMP14 MPDZ MPP4 MSH5 MYOC NFYB NRL NSMCE1 PANK2 PCSK4 PGAM1 PLPP2 POLR2D POMC PRNP PSTPIP2 RGR RHPN1 RLBP1 RMC1 SDR16C5 SH3TC2 SLC16A6 SLC29A1 SLC31A2 SLC66A2 SNED1 SPEG SRGAP2 ST3GAL1 SUSD3 TAPBP TCN2 TERT TF TMEM108 TMEM116 TMEM131L TMEM50A TNS2 TRIM47 TTR TYRP1 VMP1 VOPP1 WSCD1

Column: 41598_2025_9503_MOESM3_ESM.xlsx-Axo_early_down_IPA-Symbol
Genes (53): APBB2 ASNS BFSP1 CAPN3 CCNG1 CNPY1 CNTROB CPEB3 CPT1A CPXM2 CRK CRYAB CRYBA1 CRYBA2 CRYBA4 CRYBB2 CRYGD CRYGN CRYGS ECE2 ELOVL4 FABP12 FLYWCH2 LARS1 LIM2 MDN1 MEF2C MYH6 NUBP1 OPN4 PAX4 PITHD1 PLA2G5 POLR2A PPP2R2B PRDX1 PRKCA PTPN21 QDPR SCFD2 SCG5 SLC67A2 SYNE1 TCF19 TIMM10B TMEM238 TMEM86A TTC27 UQCC2 UTP20 YARS1 ZBTB25 ZNF202

Column: 41598_2025_9503_MOESM3_ESM.xlsx-Axo_late_down_IPA-Symbol
Genes (163): AADAT ACAT2 ACSL4 ACSL5 ACSS3 AGPAT4 AHNAK2 ALDOC ANKRD34B ANO3 ANXA5 AP1S2 ARG1 ARHGEF4 ARPC5 ASIC2 ASPHD1 ATP6V1F B3GALNT1 C3orf70 CACNB4 CALB2 CARTPT CD83 CDK14 CLSTN2 CNIH4 CPNE8 CSDE1 CYP51A1 DCUN1D5 DYNC1I1 DYNLT1 DYRK2 EIF3E ELAVL2 ELOVL6 EMILIN2 ENTPD4 EPB41L3 EPDR1 FAM149A FBXO2 FDFT1 FKRP FLRT2 FLT3 FNIP2 GAP43 GJC1 GLRB GPR158 GREM2 GTF2H3 HMGCS1 HSD17B7 HSPE1 HTR2C IGF1 IGFBP3 IGSF3 INA JPH3 KCNA6 KIAA0408 KITLG LDHB LGALS1 LGI3 MAPK10 ME1 MGP MGST3 MRPL23 MRPS15 MSMO1 MYT1L NAA38 NAB1 NDRG4 NEFH NEFL NELL1 NELL2 NFX1 NIF3L1 NOCT NOL8 NPM1 NPTX1 NRXN1 NUDT4 NUS1 OCIAD2 OSTF1 PABPC1 PATJ PDGFA PGM3 PGP PHF24 PLS3 PRPH PRPS2 PTGFRN RAB6B RAB7A RAP1GDS1 RAPGEF4 RBFOX1 RBMS3 RBPMS2 REEP5 RGS4 RIT2 RND1 RPL5 RPL7A RPLP0 RPS6 RUNX1 S100A9 SC5D SCN1B SCN2A SCRT1 SENP5 SEPTIN6 SERP2 SERPINI1 SETD5 SGPP2 SLC17A6 SLC2A13 SPATS2L SPOCK3 SPP1 SQLE ST7L STARD4 STK39 STMN2 SULT4A1 SYNJ2 TARS3 TBC1D1 TIAM1 TM7SF2 TMEM14A TMTC1 TNFRSF21 TOMM70 TPPP3 TRIM36 TSC22D1 TSHZ2 UBE2E2 VIP VPS35 VSNL1 VSTM2L YWHAH ZWINT

Column: 41598_2025_9503_MOESM3_ESM.xlsx-NMDA_early_up_IPA-Symbol
Genes (198): ACBD7 ACSS2 AGTPBP1 AHCTF1 ALDH3A1 ANO3 ANO6 AP1S2 APCDD1 ARIH1 ARPC1B ARPC5 BCL2A1 BCL3 BLTP3B BTBD3 C11orf96 CAMTA1 CCNG1 CCNL1 CD47 CD63 CDK8 CDKN1B CEBPD CEP104 CHSY1 CISD2 CLBA1 CLU CMPK2 CNIH4 CROT CSNK1A1 CTNNA1 CTSC CXCL10 DCUN1D5 DDX21 DDX39A DEGS1 DHX15 DIO3 DLG1 DNAJB6 DNAJC1 DPH5 DUSP5 DUSP6 DYNLT1 DYRK2 EDN2 EGR1 EIF2AK4 EIF3A EIF3E ELOVL5 EMP1 EMP3 FBXW7 FGFR1 FLNC FOSL2 FRMD8 FSCN2 GABRA1 GADD45A GADD45G GAL GPSM2 GRSF1 HAPSTR1 HMOX1 HS2ST1 HS6ST1 HSPA9 HSPE1 HYOU1 IDE IFRD1 IFT57 IGSF3 IL1B IL6R IL6ST IMPG2 IRF2BPL IRF9 JAG1 KIAA1614 KIF11 KLF6 KLHL18 KREMEN1 LGALSL LITAF LYZ MAPK14 MAPKAPK3 MAT2A MCMBP MDN1 MEF2C MEST MFHAS1 MICALL1 MLF1 MMP14 MMP3 MSN NAA35 NAB1 NCKIPSD NOCT NOL8 NOP14 NOPCHAP1 NPM1 NSMCE1 NUFIP1 NUS1 ODC1 OTUD7B PDGFA PDRG1 PLEKHA8 POLD4 POLR2H POMC POR PPP2R2B PPRC1 PROS1 PRSS56 PTPN1 PTPN2 QSOX1 RAB10 RND1 RORB RPL5 RPP38 RPS6 RRP12 RUNX1 S100A3 S100A9 S1PR3 SCFD2 SCG2 SDCBP SERTAD1 SLC13A5 SLC14A1 SLC1A5 SLC20A2 SLC25A30 SLC26A2 SLC26A8 SLC7A11 SLC7A8 SLC9A8 SMAD3 SMU1 SPIDR SRXN1 STARD8 STAT1 TAF5 TBC1D1 TENT5A TEX9 TGM2 TLR2 TM4SF1 TNFRSF1A TNIP2 TRIM47 TSR1 TTPAL TUB TUBA4A TUBB6 UCK2 UPF1 UPP1 USP18 UTP20 VCAM1 VGF VMP1 VPS35 WDR77 WHAMM ZBTB25 ZFAND2A ZNF598 ZNF697

Column: 41598_2025_9503_MOESM3_ESM.xlsx-NMDA_intermediate_up_IPA-Symbol
Genes (131): A2M AADAT ACSL5 ACSS3 ADAMTS1 ADGRV1 ANXA2 ANXA3 ANXA5 ANXA7 ATF5 B2M B3GALNT1 BAG3 BIN2 C1S C3 CBFA2T3 CCN2 CDH2 CFH CNTF CREBRF CRELD2 CRYM CSDE1 DDX59 DHX58 DYNLL1 EIF4EBP1 EMILIN2 ETF1 F3 FCGR2A FKBP1A FLOT2 FN1 GAP43 GATC GFAP GMPS GPNMB GRTP1 GTF2H3 HLA-DQA1 HSPA5 HTRA1 IGFBP3 IGSF11 IL4R IVD KITLG LAP3 LGALS1 LGALS3 LGMN LINS1 LRRC28 LRRC42 LYPD1 METTL1 MGP MICU2 MMRN2 MRPL23 MRPL47 MRPS15 MTMR4 NAA38 NUBP1 OAS1 OSTF1 PABPC1 PDIA4 PGM3 PNP POLR2D PPP1R36 PRDX1 PRPS2 PRSS23 PSMB9 PTGR1 QDPR RAB27B RAB29 RAC2 RBM3 RGS10 RNASEH2C RNF149 RNPEP RPL7A RPLP0 RPP40 RTP4 SAT1 SCARB2 SDC1 SERPINA5 SERPING1 SH3PXD2A SH3TC2 SIGLEC1 SLC12A2 SLC25A23 SLC2A5 SNX7 SPP1 SYT4 TAPBP TARS3 TEP1 TGFBR2 TIMM10B TMED10 TMEM238 TMEM50A TMEM86A TSEN2 TSHZ2 TTC27 TTL TUBB2B UGP2 UQCC2 VIP VWA1 ZNF202 ZNF444 ZNF593

Column: 41598_2025_9503_MOESM3_ESM.xlsx-NMDA_late_up_IPA-Symbol
Genes (134): ABCA8 ABCG4 ABTB2 ACADM ACSL1 ADI1 AGPAT3 AIF1L AQP1 ARRDC3 ASMT ATP1B2 BBS4 BBS9 BST1 BTG2 CA2 CAPN3 CAPN7 CCDC137 CD2AP CDK5RAP2 CDS1 CDT1 CLEC11A CNGB1 CNPY1 COL22A1 COL2A1 CPXM2 CST3 DHRS3 DIO1 DNAJC5 DRD4 DUSP14 EFEMP1 EFHD1 ELOVL4 ENTREP1 FABP12 FABP5 FAM149A FNIP2 GABARAPL1 GLS2 GLUL GNB5 GPLD1 GPR160 GPR37 GRAMD2A GRK1 GSTA3 GTF2F2 GUCA1A H2AC6 HAUS4 HCN1 HES1 HEXIM1 HHATL HMGN1 IGF2BP2 JAM2 KCNJ13 KHDRBS3 LAMB3 MAP4K3 MPDZ MPP4 MSH5 MYOC NFYB NRL NT5E NUDT4 PANK2 PAX4 PCSK4 PDC PDE8A PDLIM3 PENK PGAM1 PGP PITHD1 PITPNM1 PITPNM3 PLA2G5 PLEKHB1 PLPP2 PPM1N PRKCA PRNP PSTPIP2 PTN PTPN21 PYGL RGR RHPN1 RLBP1 RMC1 RSPH9 SCG5 SDR16C5 SELENBP1 SETD5 SLC16A6 SLC29A1 SLC31A2 SLC5A11 SLC66A2 SLC7A3 SNED1 SPEG SRGAP2 ST3GAL1 SUSD3 TCN2 TDRKH TERT TF TMEM108 TMEM116 TMEM131L TTR TYRP1 VOPP1 WDR31 WSCD1 ZDHHC2 ZDHHC3 ZNF423

Column: 41598_2025_9503_MOESM3_ESM.xlsx-NMDA_early_down_IPA-Symbol
Genes (48): ASIC2 ATP6V1F BFSP1 BMF BPHL BUD31 C3orf70 COMTD1 CPEB3 CPNE8 CPT1A CRABP1 CRYAB CRYBA1 CRYBA2 CRYBA4 CRYBB2 CRYGD CRYGN CRYGS DBP DCN ENTPD4 FLT3 GLRB HES5 HTR2C IGF1 JPH3 KCTD1 KDM4C LDHB LGI3 LIM2 MGST3 MTMR12 OCIAD2 PTGFRN RAB7A RBMS3 RMND1 SGPP2 SLC16A6 SLC67A2 TMEM14A TNFRSF21 TNS2 UBE2E2

Column: 41598_2025_9503_MOESM3_ESM.xlsx-NMDA_late_down_IPA-Symbol
Genes (137): ACAT2 ACSL4 AGPAT4 AHNAK2 ALDOC AMPD3 ANKRD34B APBB2 ARG1 ARHGEF4 ASNS ASPHD1 ATF3 ATF4 B4GALT6 CACNB4 CALB2 CARTPT CD83 CDK14 CEBPG CHAC1 CLSTN2 CNTROB CRK CYP51A1 DGCR8 DNAJB5 DYNC1I1 ECE2 EIF2S2 ELAVL2 ELOVL6 EPB41L3 EPDR1 FBXO2 FDFT1 FKRP FLRT2 FLYWCH2 FOXO3 GJC1 GPAT3 GPR158 GREM2 HERPUD1 HMGCS1 HOOK3 HSD17B7 IARS1 INA INO80 IPO4 JUN KCNA6 KIAA0408 KLF9 LARS1 MAPK10 ME1 MSMO1 MTHFD2 MYH6 MYT1L NDRG4 NDUFAF5 NEFH NEFL NELL1 NELL2 NFX1 NIF3L1 NPTX1 NRXN1 OPN4 PATJ PCK2 PHF24 PLS3 POLR2A POP1 PRPH RAB6B RAP1GDS1 RAPGEF4 RASD2 RBFOX1 RBPMS2 REEP5 RGS4 RIT2 SC5D SCN1B SCN2A SCRT1 SENP5 SEPTIN6 SERP2 SERPINI1 SESN2 SFPQ SLC17A6 SLC2A13 SLC38A2 SLC7A1 SNIP1 SPATS2L SPOCK3 SQLE ST7L STARD4 STK39 STMN1 STMN2 SUB1 SULT4A1 SYNE1 SYNJ2 TAC1 TAF1D TCF19 TIAM1 TM7SF2 TMTC1 TOMM70 TPPP3 TRIB3 TRIM36 TSC22D1 USP36 VLDLR VSNL1 VSTM2L YARS1 YWHAH ZNF226 ZWINT
